Source: Rummagene, which extracts columns of genes from supplementary tables. Genes are given as human symbols even where the study used another organism, and not in the table's order.

Genes (5): KAT6A, LBR, MRC1, PCNT, STAC3
Column: bmjgh-10-3-s001.pdf-10-KEN

Paper: PMC11883532
